Paper: PMC5726083
Gene lists read by software from the paper's tables and supplementary files (Rummagene). Names were converted to human gene symbols, whatever the organism studied; row order is not kept.

Column: main.nxml--No
Caption: the seven functions used, their description, and the event types associated is given in **Table 3**  Functions of the technological innovation systemF1F2F3F4F5F6F7
Genes (5): F7, F2, ATP5PF, F3, F5
